Paper: PMC9933378 (part 1 of 2)
Gene lists read by software from the paper's tables and supplementary files (Rummagene). Names were converted to human gene symbols, whatever the organism studied; row order is not kept.

Column: 13567_2023_1144_MOESM6_ESM.xlsx-cluster_1-No_genes_in_cluster
Caption: largest 50 clusters from the network graph are provided in Additional files 5 and **6**  Additional file 6. GO term enrichment annotations for the genes in the largest 50 co-expression clusters. Table listing the representative GO term enrichment annotations for the genes in the largest 50 co-expression clusters derived from the network graph. Note, the Entrez Gene IDs are for human orthologs
Genes (816): MELK, WEE1, COL28A1, PPP2R3B, ANKRD12, NCAPG, NEK8, NFATC2, NRXN3, RAD21, PHLDB1, OSBPL6, ZNF385C, MIS18A, CPAP, ZDHHC17, GATAD2A, MAMLD1, ANKK1, ORC1, TRPM6, UPB1, PURB, GRIK1, KCNG2, TYMS, KLF3, PCDH8, SCUBE2, RASD1, MCM2, MCM6, INTU, DOT1L, DYNC1I1, NUF2, PIM3, RASA2, TMEM255B, FREM1, KCNG4, ELL, ZC3H13, SCX, UBE2C, MC4R, THBS4, HIVEP2, ADARB2, IGF2BP2, SRF, SERTAD2, TMEM65, NCAPG2, REPS2, IYD, LONRF1, WDR76, SEMA6A, DNAJB1, PPFIA4, FOS, CENPT, ARHGEF9, CAD, TRMT11, WASF1, SLITRK4, RILPL2, CCNJL, SEMA7A, CREM, TEX14, JPH1, DPP6, NADK2, ST18, BRD1, SGO1, KSR2, TLL2, FLT4, MGME1, SOX6, WWC2, TIPARP, ING1, RTN4RL1, CAMK2A, CCDC14, SINHCAF, DEPDC1B, GLIS2, ATCAY, XIRP1, PTER, LHX4, SLC16A14, SNCA, MAFK, LRMDA, NMNAT2, KNTC1, CHN1, FAM222A, TNNI2, TP53I11, EGR3, ADRA2A, EXTL1, SOX9, TMPO, TDRKH, CASP2, SENP1, PARP6, GINS2, TET2, SFPQ, SFRP5, KLHL35, ZNF536, SMYD3, TRIM67, SGMS2, MNT, RORA, CHRNA5, STC1, RIMS4, LCAT, SCRT2, AMDHD1, LINGO2, TENM1, SERGEF, COL11A1, SH3RF1, PCDHA3, ASPM, EXO1, CBX4, LYPD6B, CDT1, IRS1, MAFG, IL17REL, UCP3, PPP3CB, PRKAR2B, RBBP8NL, PCDH17, DYRK2, ATF3, HOGA1, ING2, FREM2, GRM7, CCDC85C, NALF2, KIF18B, TGIF2, CDK1, NEK5, RND3, RAB6B, PRKG2, CPT1A, CBLN2, GNAL, RASEF, TNRC18, RHBDD1, LRRCC1, UNC13A, PLCH2, ABLIM1, HNF1B, INSR, PDGFA, GDAP1, JDP2, ARID4A, FOSB, USP10, TPPP3, CARD11, CDC20, C8orf88, PPRC1, BIRC5, DCK, DUT, DCTD, HFM1, LMTK1, KIF19, MCM3, IGF2BP3, NEUROG3, ABCC8, KLF2, GHSR, DUSP1, LRP1B, TEK, SLAIN1, HHIP, ZNF800, RNF44, E2F8, SRSF6, GPR142, VGLL1, NKX2-2, MAPK8, MYBPC1, PPP1R1B, USP31, NDC1, G2E3, CMTM8, BCL11A, DONSON, SMC2, STRIP2, KCNT2, SCN3B, EPHA2, FANCD2, KIF18A, ESPL1, HDX, RPRD2, SMARCAL1, PPARGC1B, DNAJC6, PAQR9, THSD7A, CARNS1, RCAN2, NOCT, FBRSL1, SLC38A11, CEP112, SGK2, KIF23, WDR43, MCF2, SOCS3, POLQ, CNTN5, SEMA3D, ADAMTS1, ADGRG1, PPFIA2, DNAH9, SHH, CNR1, PFKFB3, P4HTM, GSTCD, FAM13C, XKR7, ORC2, NOS1, ST3GAL5, APOLD1, MYT1L, METTL14, ATP8A2, B3GALT2, KIF20A, WBP4, ZNF362, DOK6, BICDL1, STXBP5L, NWD2, TBXT, GAMT, COL17A1, WHRN, NXPH1, SBSPON, NR4A3, EPC1, DDX46, SNTG1, FBXO41, TFDP2, ADGRB1, CDCA7, PER2, PLK1, PRDM11, AUTS2, WDR47, NCAPD2, PLK3, SLC30A1, TECRL, PALM, KLHL4, CNOT1, TOP2A, PRC1, ZNF710, RNF157, SCAF4, MUTYH, OBSL1, MYT1, POU6F2, MAP3K1, KIAA0753, ASCL1, BRD4, CDC14A, SCUBE3, MYBL2, GRK5, PIK3C2G, CDH15, BTG2, SPC25, SYDE2, FBXL2, PARD6B, CALCR, CDC6, LRRTM4, RAD51, CDH23, KIF11, SP5, CHD5, ELAVL4, RBM20, EIF3B, BRSK2, HELB, ZBTB2, FAM135B, GINS1, GPATCH8, NCAM2, MTBP, SACK1A, LCORL, PRLR, CABIN1, NFKB2, LRP2BP, UNC13B, CEMIP, POPDC1, DGLUCY, KCNQ2, CENPH, PLCB1, ADGRG2, COL22A1, FUBP1, IGFBP3, OTUD1, NR4A1, LIN9, IQCJ, ZNF704, EGR1, KIAA0513, E2F1, TNFAIP3, CARMIL3, ESCO2, BACH2, VWCE, LRRC55, DTX4, APLNR, NETO1, CCDC88C, SPMIP6, ADAM11, CTTNBP2NL, SPTY2D1, TEX9, COL14A1, USP44, BARD1, KCNK2, FLT1, DSCAML1, GPM6A, ANKRD40, CEP55, CIRBP, LRRN3, SLBP, NAV2, SYT10, GALNT3, ST6GALNAC5, GLRB, LGR5, AXIN1, NKRF, DLGAP1, CYYR1, PGPEP1L, FANCL, GALNT13, TICRR, ASXL1, AGBL5, GRM1, SNPH, GNAI1, HOPX, CSMD3, BAIAP2, HAUS6, CHRM3, CD83, CA8, SCML2, WDR90, MMS22L, SGIP1, CDIN1, THRA, PLA2G2E, PRIM2, RACGAP1, DSCC1, TNR, GLP1R, MAPT, ADCY1, NMRK2, BRCA2, ATP2B2, CHEK1, CADM1, MAGI3, PLCB4, GAS2L2, DISP3, POC1A, KCNH4, CDC7, MMEL1, TAFA2, NFKBIA, HID1, AKAP1, CKAP2, IGDCC4, COL20A1, FMN2, PLEKHA5, CREB5, GADD45B, RAD54L, FBXO39, NECTIN3, ISL1, CDC25A, NOL4, SLTM, SLX4, ANP32E, RELN, KIF15, ITGB3BP, PTBP1, SCAPER, NEXMIF, DCAF1, FGD5, STS, KLF6, BUB1B, SPHKAP, RPA1, CFI, HMCN1, CPNE9, MMP24, ZBTB7A, ZNF609, CNTN1, HRH1, RGS1, TTC7B, RGS4, RSBN1L, CCDC83, PHKB, RFX2, CCND1, AHCY, KLF11, RPS6KA6, PTPRZ1, NYAP2, KCNQ4, GMEB1, SPOCK1, CGNL1, SLC5A11, PABPN1L, NFKBIZ, AQP4, WNK4, DOCK3, JUN, CABLES1, PCNA, COL4A3, CELSR1, PLAGL1, ATIC, GRID2, PLCXD3, PPP2R2D, NTF3, DUSP5, APC2, APELA, SP9, JMJD1C, PLPPR1, DHTKD1, SLC6A17, PHYHD1, HECW1, LIN7A, CERK, UBN1, RHOB, KCNJ3, BCKDHB, SLC5A7, HSP90AA1, FUBP3, ALDH8A1, SLC8A1, MFSD2B, VRK1, RASSF7, CLDN5, PDE4C, PLK4, NUP160, DNAJA4, ZNF839, DISP2, GTF2IRD1, PRDM16, PAXIP1, DACH1, ASMTL, RNF146, HAL, NOX5, SLC38A2, FRAS1, SPOCK3, PRKCH, VSTM2A, SLC25A25, LRTM2, BCL2, CHID1, ELAPOR1, SPRN, ZNF804A, METTL15, GRIP1, SELE, ARID4B, BRCA1, MLLT10, SSH2, IPO7, PDE4D, WDR17, UBAP1L, PHF13, NUSAP1, SORBS2, IL10RA, PLA2G1B, CLGN, RASGRF2, NR4A2, GRIK3, JUND, TGIF1, PELI1, PLXNB1, FBXO5, PRRG4, ALCAM, ARID3B, IL20RB, MPP7, ST8SIA3, NEO1, TCIM, MAP6, RYR3, PANX3, POLN, CCAR1, ERN1, TERT, SSTR1, TSGA10, PDE4B, NMBR, STMN3, MEGF10, CPLX1, SPEN, SLC29A4, SLC4A5, DMGDH, ZMYND19, KCNJ8, BICD1, CCDC60, PLPPR4, CUX2, SPRY1, NCKIPSD, SPTSSB, SLC7A14, SLC26A7, CELF4, ETS2, JADE3, MCM10, PLCH1, KDM7A, PEX5L, PHACTR1, KCNT1, UVSSA, NEURL1, EPB41L5, LARGE2, GPSM2, PROX1, CLK1, SUSD1, CBLN4, HOXA5, ZFP36L2, LRRK1, FAM131B, ACVR2B, MTHFD1, ODF2, U2SURP, RAPGEF5, CACHD1, FAM180B, PCSK2, FANCB, CCN1, TRAF3IP3, SCN4A, TMEM132D, FRRS1L, HMGN2, ATP8A1, CRH, PAMR1, LDB2, AREG, OGDHL, LDHD, PDE8A, NEK2, LRCH1, GPR139, HACD4, CCNL1, MLXIPL, KANK1, CEP128, RIMS2, SLC35F2, CDC45, BRPF3, CDCA3, PAQR3, STEAP3, DIRAS1, BOLL, CCNB2, CSRNP3, RGS7, ARL5B, ITFG2, CARTPT, IRF2BPL, ERC2, TRPC4, ADRB2, MAPK12, ASTN2, TNIP2, GATM, MIDN, NRARP, USP7, TRPC5, CD200, DNA2, FAT3, MCM5, GRIN2C, UNC79, B3GALT1, LSMEM1, RBBP6, RAD18, RIMBP2, SYNPR, UNK, EFCC1, NOTCH1, MMRN1, RRM1, MAOB, USP15, FOSL2, HNRNPU, PHF20L1, ZNF804B, RAPGEF3, SYT1, WDHD1, RHBDL3, TPPP, RFX3, HS3ST4, TPX2, MCPH1, GYS2, TRPV4, ABLIM3, SLC6A1, INTS7, TENT4B, TSC22D2, SCML4, BRINP2, OPRM1, ASTN1, CACNG4, RRAD, PAX1, GABRG2, LIMCH1, HMGB1, HEPACAM2, PBK, HMGB2, CNTN3, PDGFC, PRIMPOL, CRY1, ALDH6A1, MYOM3, IGSF9, CCDC177, DRP2, UPF1, EGR4, ATAD5, HMMR, CNTNAP5, RNF43, TP53BP2, HELLS, SYT14, REV1, FGF18, JAG2, FOLH1, PHF2, ATXN7L1, LRRN2, OLFM4, SYT9, CRHBP, INPP4B, TFAP4, HS3ST5, BRPF1, SKA3, TENT5B, SPRY3, ANKDD1A, YEATS2, MCAM, XPO1, ZIC2, RBM26, CSRNP1, HIF3A

Column: 13567_2023_1144_MOESM6_ESM.xlsx-2-No_genes_in_cluster
Genes (617): TTC39C, GRPEL2, SHROOM2, MED12L, NAALADL2, ADNP, CDAN1, KMT2E, DISC1, KAT6B, ATAD2, CCDC149, NBEAL1, HCFC2, PDS5B, LSM11, CBX7, ARK2C, PTPN1, EPS15L1, BMPR2, MDM4, TMEM201, LDLRAD3, ZBTB37, NUDCD1, ADGRL2, ADAM22, MSL2, NCOA7, AGGF1, PAN3, ANO3, PAK3, TNKS, ITCH, TMEM248, STAG1, STK3, GZF1, KDM1A, ATM, FOXN2, MTURN, ATMIN, UBE2O, NCALD, PABIR2, CALCRL, XPO4, MLLT6, RBM15, PPM1F, EPB41, PHF14, RET, IGF1R, ARRDC3, PTPRN2, KMT5A, PTDSS2, MAP2K6, UHRF2, ZFYVE9, SLC23A2, STRN3, TET1, GPD1L, CPAMD8, REV3L, ZNF281, BCR, PBRM1, PPM1L, SCN8A, KATNIP, ZBED4, KIF26B, CEP85L, BOD1L1, LPP, SIX4, SENP7, MAD1L1, SCAI, CUL5, TPCN2, CBX6, TAB3, USP24, KCNQ5, ARVCF, TFEC, WDR26, TTK, PRCP, FAM171A1, HYCC2, CYLD, TMEM245, KPNA3, TOR1AIP1, ICE2, LONRF3, NRIP1, FRS2, DCLRE1B, HIC2, PPP2R5E, CLCN3, DGKH, SYT16, PIKFYVE, RASSF9, CBL, ATRNL1, GLE1, CCDC50, SPSB4, DGKD, CEP290, RABL6, BCL9, ZNF407, PGM2L1, THSD4, CDK19, LYST, WDR20, MKRN2, ITGB8, MGAT4A, NHS, KIF14, NEK9, PHF12, CLASP1, ARHGEF10, CDC42BPA, HIPK1, ZNF462, PAPPA, PLAG1, SIN3A, NEFM, PTPRT, MTMR1, ARHGEF7, HAPSTR1, ZBTB38, ZNF618, ATXN2, TXNRD2, LIFR, GNA13, SRGAP3, PLEKHM3, PDK3, SKIL, SAMD4A, DOCK4, DIAPH3, BAZ2B, LRIG1, CECR2, NFATC3, CIT, DPY19L3, CARF, FOXP4, VEZF1, LUZP1, FIGN, TMEM132C, MADD, PRKAR2A, SUGP2, TACC3, APBB2, FIGNL2, ZBTB18, NR2C2, WARS2, CABLES2, ANKRD17, MYBL1, ZNF512B, DPY19L4, ANKLE2, CMTM4, PDE3A, FMN1, CNTRL, GAREM1, RAB3C, PIAS1, MYO9A, ARID1B, TMEM94, XYLT1, TNS3, NRXN3, MLXIP, PATZ1, TTC21B, RC3H2, CHORDC1, RANBP2, RASGEF1A, ZBTB34, ZFHX3, GTF2I, PDCL, KIF24, MEX3A, RGS9, NOL4L, CEP192, HTT, NDC80, AMER1, TIAM1, GNA12, KLHL21, BRAF, PAXBP1, SP4, HPS5, EIF3A, PCM1, FTO, CPEB3, MED13L, BEND3, GGH, RABGAP1, SMARCA1, NSD1, EIF4ENIF1, CCP110, C2CD2L, RFX7, PTH1R, SUZ12, BRWD1, CTNND2, IQSEC1, FRMPD4, CELF1, CNST, CCNT2, C2CD3, TMTC1, AGO3, E2F7, EML4, DENND1A, CTDP1, CCDC6, NFX1, PTPN21, HLCS, FAM117B, APOOL, LONRF2, BRF1, CASK, SLC25A38, RASAL2, FOXN3, PUM2, SLC66A2, TSPAN18, INO80D, ARID1A, CASP8AP2, USF3, PTGFRN, ABL1, ZNF292, DAGLA, RAPGEF4, FOXP1, ADAMTS9, SMC4, MOB1B, UHRF1, CRY2, MYNN, MOCOS, ZNF451, ATRX, PDIK1L, GARRE1, ZMYM3, ERC1, KCNK10, RSF1, DHX35, NFATC1, COL26A1, EMSY, ATG2B, ELMOD2, TCF20, C3orf18, ARFGEF3, ZMIZ1, TSPAN14, RICTOR, TNRC6C, NKTR, MBTD1, DLGAP2, BCL7A, SUN1, PAK2, ATP11C, PDZD8, MARK3, NCOA6, ITGA9, TANC1, LZTS3, UBR2, NUCKS1, MTMR12, GPR155, CHD9, PTPN14, HMGXB3, SREK1, RIF1, RBL1, DHX29, COG6, VASH1, CTDSPL, RGS12, TRMT1L, ATP9A, TCERG1, UBE4B, TSC2, ZNF236, TRAF3, RPTOR, CAMSAP2, MTF1, KPNA5, CRIM1, ZNF827, WWP1, MAP3K9, NUP210, TMEM169, MAML1, RNFT2, ZBTB43, AFF2, PPP1R26, AKAP11, SHCBP1, PRDM2, SLC9D1, NAB1, STAG2, TRPC1, ZMYND11, DCUN1D3, VGLL4, STIL, MAP3K3, SPOPL, AHCTF1, SHPRH, SCRIB, PARVA, DEPDC1, LMTK2, MINDY2, CEP135, BMPR1A, MON2, TRPM7, PEAK1, TBC1D13, PDE7A, GRIP2, LMNB2, PITPNM2, RNF217, FMNL2, JAK2, CYFIP2, SLC44A5, RAB3GAP1, PSEN2, NUP153, IRAG1, LRP6, UBR5, ZNF592, USP12, NELFA, PLXNA4, GRK3, WWC3, BRD3, MTR, ERCC6, URB1, SIPA1L2, SPATA6, KCNQ3, TBXAS1, ZNF106, PELI2, CLMN, ATAD2B, DMXL1, SCAF8, GPATCH2L, NCOR2, NFXL1, REPS1, HDAC4, ENPP1, PPTC7, TRAPPC9, FAM193A, HELZ, RAD54L2, TRPV3, DDX6, TAF3, POLA1, MICU3, ANK2, L3MBTL1, TRIM33, AHI1, AMMECR1, KAT6A, APBA1, SUSD6, NCAM1, FAM76B, CRPPA, AEBP2, TSPOAP1, NIN, LRRC8C, PSKH1, MYO10, ZCCHC14, MACC1, FAM184A, QSER1, MAPK8IP3, RERE, PCGF5, PPP1R16B, ELF2, RSPH14, LARP1B, TBC1D5, SLC16A7, PDK1, CCNA2, BICRAL, APPL1, SKI, SLK, RBM33, AGO2, PCNT, PRKAR1B, GPSM1, TGFBR3, PHF3, CCDC18, PPP3CA, DGKQ, NFAT5, CRACD, DENND1B, FARP2, NPHP3, ZBTB42, TMEM200A, NPAS3, USP13, KBTBD11, FOXO4, CLEC16A, OSBPL3, SPICE1, CREG2, NAA15, NSD3, TGFBRAP1, CDK6, BRD10, FBXW11, ASH1L, RAB39B, CCSAP, SLAIN2, DAAM2, LSM14B, GPR158, GNAQ, CELSR3, ZC3H6, ZRANB3, TTBK1, USP42, SLC22A15, HMBOX1, ADD3, ERO1B, GUCY1B1, CLIC5, GLCE, RBMS3, KDM5A, ATF7IP, SLC4A3, RIMKLB, ZNF711, LIN54, RPGR, PKD1, PPM1H, SPAG6, NR3C1, ZHX2, POGZ, SLC16A2, ZNF654, FAM149B1, PTAR1, CNNM2, GALNT10, RNF150, MCM3AP, MFHAS1, CEP350, SGSM2, FOXK2, KIF1B, ZBTB44, DOP1B, PHIP, PWWP2A, TNPO1, SYNJ1, PRKDC, RNF169, KIAA1549L, SMURF1, AKAP6, NAA16, WDCP, CDK13, DDX17, PTPN11, THOC2, GAK, BPTF, CDKL5, E2F3, USP53, LMNB1, KDM3B, CCDC171, RUFY3, SMARCA2, PROSER1, NSD2, DAB2IP, ZBTB39, SEC14L5, MAU2, FBXO11, BMP2K, FRYL, KIF13A, NOL8, SNAPC4, FAT4, UTRN, FBXO30, AMMECR1L, CDK5RAP2, FOXK1, ZBTB10, CAMTA1, MCC, PDP2, TBC1D4, UBN2, ZHX1, MAP3K20, TULP4, BTBD3, PCNX2, ROCK1, SMPD3, TMEM255A, HECA, ZC3H7B, SUPT7L, RNF8, MYSM1, LARP4

Column: 13567_2023_1144_MOESM6_ESM.xlsx-3-No_genes_in_cluster
Genes (535): SOD2, NSUN4, AAMP, CRLS1, DAD1, GPN3, SIKE1, MYO15A, POLR2J, POLR3F, IMPACT, MRPL45, UQCR10, PFDN5, ATP5PD, CIAO1, NPB, COX5B, NDUFB7, MRPL18, VCPKMT, RPF2, MRPL22, UQCRB, CIAO3, CLNS1A, NDUFB1, MRM3, NOP16, MICOS13, ROMO1, IAH1, ACOT13, MED24, NDUFB3, BCS1L, NDUFV1, CNPY3, GRAMD1C, MRPL9, GUK1, COPS7B, NDUFB4, DNTTIP1, POLR2H, LSM12, GNG5, NR2C2AP, IWS1, DUS1L, ATP6V0A2, RBM8A, ATP23, MARS1, NUP54, WARS1, EXOSC7, MTRFR, RBX1, DNAJB12, FAM162A, DPY30, SLC25A33, EIF2B4, SLC4A1AP, MRPL35, MRPS5, INTS12, ANKRD22, OST4, MTMR14, ATG101, SGTA, CCDC137, PDE12, HEMK1, NDUFA6, SNRNP27, AIP, MRPL55, FKBP11, PSMC5, SAE1, PTRH2, FGB, NDUFA5, POLR3K, LLPH, EIF2B3, IMP4, RAE1, COX5A, MT-CYB, NIP7, BLMH, CCT4, POLR2E, IDH3B, GFM1, APRT, SAMM50, ANAPC16, MRPL47, DHPS, NAA20, MT-ND3, NOC2L, TLDC2, TOE1, FUS, SIRT2, PUF60, CCT5, SSR2, HSCB, CD151, CMC1, AIFM1, TMEM258, MCRS1, MACROH2A1, HSPE1, ENTPD6, ANAPC13, PRPF19, ATP5MK, PPIB, UTP18, ILKAP, BUB3, ERGIC3, DNAJC19, AMT, EXOSC1, NDUFS2, EIF3G, MED29, MRPS35, FBLIM1, SELENOT, CHRNB2, PPIH, GNL2, MRPS12, PNO1, TRMT2A, ETFA, CDC37, NTPCR, ATP5MC1, AARSD1, TIMM44, SLIRP, CCT6A, TRAP1, NDUFB9, CWF19L1, CYCS, NUP88, ATG4C, COA7, DNAJA3, TAF7, ATP5PF, RRP7A, MRPS21, GPX2, ISCA2, PLRG1, COXFA4, ZNHIT3, TOMM20, IFITM3, SLX9, TTLL9, UBE2D2, TMEM141, WDR12, CHCHD1, PPP1CA, PCID2, PSMC6, WDR73, E2F6, FARSA, COMMD9, UCHL5, CDK5, METTL18, MRGBP, PAOX, DDX54, AIFM2, COX11, PSMB1, ATP5PB, ALG3, MRPL21, PDRG1, SDR42E1, PPIL1, ITPA, SCO1, NDUFB2, TPMT, NDUFB5, DNAJC15, COX6A1, XRCC3, ATP5IF1, TMEM167B, SLC35A4, PMPCB, TFPT, ZFAND1, AAR2, EBAG9, RNF215, GEMIN8, EBNA1BP2, C9orf78, CCDC86, TTC19, TALDO1, ALYREF, MRPS15, PPP6C, UCHL3, TMEM70, DCTN2, NEK3, CCT2, PTGES3, BPNT1, PRKRIP1, NIFK, TAF10, B4GALT2, SNU13, AHSA1, SPCS1, TMEM39B, BUD23, KLHL12, MNAT1, NHP2, FASTKD4, COX16, LSM10, FASTK, TAF15, UQCRC1, NDUFB10, NSUN5, COQ9, TARS3, CLP1, ATOX1, STMP1, NMT1, SMIM20, SLC25A3, DNAJC17, ARL9, TMEM214, NOB1, PPA2, VPS72, SURF6, TP53RK, DCAF13, TMEM250, ZMAT5, YWHAE, SSR4, GATAD1, UBTD1, NDUFS1, SUPT4H1, COX4I1, PITPNB, COMMD4, PRELID1, DCUN1D5, GP1BB, PSMA3, METTL5, PDCD7, OTUD3, HARBI1, TOMM7, PSMD7, NOL7, MRPL24, SDHB, POLR2I, CCT8, GTF3C6, ATP5MF, DNAJC2, RPAP2, TOMM40L, HYPK, MRPL51, MED19, PPA1, LMAN2, MRPL46, FCF1, MRPS18C, PDSS1, MMGT1, CLDN1, DYNLL2, MRPS11, MRPL16, TBL2, TSEN15, AURKAIP1, SKIC8, ATP5F1D, PITHD1, TMA16, DMAC2L, MRPL15, MRPL20, TBP, LAMTOR2, VPS25, EIF2S1, TMEM101, COX14, NDUFA12, EIF3J, PAF1, PCYOX1L, DCTN5, SPCS2, MRPL42, TIPRL, BZW2, CASP3, BCAS2, POLR2F, CHAC1, ATP5F1C, SNRPC, PROKR2, NUDT16L1, PHETA1, TIMM17A, DYNLL1, UQCRC2, CPSF6, SRRD, UMPS, FAU, LSM1, MRPL43, MRPL48, HSPBP1, TCP1, MT-ND2, UBE2G1, EMC2, MRPL57, COX7A2, TRUB2, POLR2C, MRPS14, SENP5, NPRL2, NDUFA8, RAPSN, MRPS7, SLC25A44, VPS54, MED4, AUP1, MRPL12, PGAP2, DAP3, COX19, HTRA2, SSBP1, AP1S3, S100A10, UFC1, ADCK1, PARS2, BRK1, GMPPB, PLEKHH3, SEC11C, UQCRFS1, DENR, TATDN1, TLCD1, COX6B1, RPUSD4, MRPL2, NDUFB6, FBXW8, RPL19, UQCRQ, TTI2, CPNE7, MRPL34, CARS2, GLDC, FDX1, PPM1G, TMEM223, NTAN1, JAGN1, MPI, ACO2, MRM2, NDUFS3, POLR3H, SETD6, SUMO1, IL11RA, CFDP1, CHCHD2, LGALS2, CZIB, TIMM8A, TOMM22, RBM48, TIMMDC1, CNOT9, ABITRAM, ATP5MC3, VDAC2, QRSL1, PPP1R7, TAGLN2, TRIP4, CHURC1, ZMAT2, SOD1, RBM22, NDUFS5, SF3A2, NDUFAF7, AIMP2, THOC5, TRAPPC2L, NDUFA1, PDCD2, BBLN, NUDCD3, TMEM51, SF3B6, MRPL37, ATPAF2, MRPS23, PPP1CC, NDUFA10, PCBD2, SIAH1, POLR2L, HIBADH, GOT2, NDUFV2, AVPI1, SPRYD7, CTNNBL1, RNF214, PTS, RSL1D1, POLE4, EIF4E2, PHPT1, PHB2, NDUFAB1, EIF4A3, GTF3C2, DNAJC7, BYSL, CRYZL1, YJU2, MRPS28, TRMT61B, PSMC3, MANF, THOP1, CCDC59, BDH1, PHB1, HM13, ENDOV, KRT18, RPS6KB2, KARS1, DNAAF10, DPM1, ISCU, GRPEL1, SELENOW, CWC15, FBXO21, IMMT, PPIL3, ATP5F1B, SURF2, MAT1A, MT-ND4, RSL24D1, DPM3, ATPAF1, IDH3A, SPATA2L, MED20, NDUFA2, PFDN2, ECSIT, PSPH, GPN1, TM4SF4, GET3, CHCHD5, MRPL33, DPH5, PDIA3, ATP5MC2, COX7A2L, SEC61G, GCSH, MRPS25, EIF2B1, PPIE, GLRX3, POMP

Column: 13567_2023_1144_MOESM6_ESM.xlsx-4-No_genes_in_cluster
Genes (477): SDHAF3, MRPS26, SRP72, GPS1, SELENOK, IFT20, ASB8, PREB, SMPD1, FGFBP1, BLCAP, PEX12, GOLGA7, RPS19BP1, TMED3, TMEM62, CDC42SE1, RAB24, FAM3B, CTDNEP1, PSMC1, USP14, PSMC2, NCDN, YKT6, GANC, EIF2B2, YPEL4, FAM114A2, CCDC61, ADPRM, FAAP100, NLRX1, PIN1, CCDC134, KIN, EMC3, SYF2, SLC52A3, UROS, PSMA4, CCDC51, HSD17B12, WSB2, GTF3C5, NPLOC4, TXNDC17, RFXAP, MICOS10, KLHL2, GHITM, PMM2, COPS4, GGA1, ANXA2, HMBS, EIF2A, ALDOC, MOB3A, PMVK, GRAMD2A, SELENOM, CCDC25, NELFB, FEM1B, CKB, MCRIP1, SLC12A8, COMMD2, SLC25A39, MLST8, MEA1, OXNAD1, BTBD1, KCTD2, DIABLO, RTRAF, OGDH, MRPL41, MED6, PSMD2, UBL5, SNAPC3, PDCD6, MRPL40, RBM17, GALK1, PPCS, SARS1, ASCC1, BRCC3, MGRN1, YIPF1, POLDIP2, LAMTOR1, DDX47, TMEM183A, BAG4, P2RY4, HINFP, DARS2, GLTP, VPS11, PRKAG2, PSME3IP1, DYNC1LI1, DR1, APIP, PRDX1, SGPP2, STX8, COPE, PSMD11, TAF13, TIPE1, PSMD13, GORASP2, OTUB1, SLC35B1, ARPC4, S100A6, API5, MLF2, ARCN1, TOMM6, CHMP7, RER1, CYBA, CLTB, LAMTOR5, PARP3, CCNYL1, COA6, ACTB, CNIH1, MGST3, CWC25, CPTP, GSG1, RAB14, VPS26A, VPS37C, CACTIN, RPL7L1, AIRIM, ACP6, PLA2G12B, SH3GLB1, HMGCL, TOMM34, CDC34, RAB8A, SYNGR2, MKKS, DLST, GTF2E2, SCYL3, ANXA13, ARPC3, UBL7, IREB2, PPP2CB, UBXN4, CHMP6, COPA, MRPL10, ATP6V1C1, SAR1A, YARS1, VPS29, PEX3, CAP1, PRPF38A, WDR53, CLN6, CYB5D2, CYB5B, SNX7, POLR2K, GLRX5, PSMB2, UBE2Q1, MRPL27, DPM2, ETFBKMT, VAMP4, CDK5RAP3, ZCCHC4, ARL1, RAB10, OSTC, COX15, PYGL, CSNK1G2, NKAPD1, RAB9B, ANXA4, EMC7, RAB1A, ANKZF1, ECI1, ISYNA1, UBXN6, MED7, SERINC2, RHOD, MPG, VIL1, CNOT10, GIT1, DNAJA2, PSMA7, NUDT7, OCIAD1, PIGH, ADRM1, RHOA, ALAS1, RBM45, COPZ1, SAP18, SRI, NAPA, RUNDC1, TYW5, MAX, MYG1, PHKG1, OPTN, NFU1, ZPR1, TMUB1, TNFRSF21, NEURL2, BCL7B, DBI, RCC1L, DUSP12, CCNDBP1, FKBP8, POLDIP3, DOHH, FBXO28, PLS1, AP5Z1, FAM204A, RAMP1, GPR157, XRCC6, ATP6V0C, CMPK1, RNF13, CCNC, SNX1, SLC27A1, NSFL1C, SRP14, TXN2, DSTN, PDAP1, VDAC1, LIMD1, DHX36, TSN, SNX17, SMPD2, BTBD2, SAP30BP, PSMA6, LRRC59, LCMT1, CEP70, YIF1B, GTF2F2, EAPP, STRADA, CITED4, SARNP, PRELID3B, GET4, GRK2, BNIP1, RTF2, C3orf38, PFDN1, SEC23B, PXMP4, PARK7, KDELR2, ABCC3, STT3A, HMG20B, FARSB, RAB19, BLOC1S2, UBE2D3, FGFR1OP2, PSMD3, CTSA, PSMD6, NUS1, DOK3, PIN4, PTP4A2, VPS35, TSG101, UBE2K, FZD5, MRPS33, METTL21A, RAD23A, PSMD12, ARMC7, TMEM115, GSR, PSMA5, PSMB4, OGFOD2, NFKBIB, TMEM79, SHC1, PDHB, AK2, IK, KAT5, TEX264, EXOC3, NECAP2, CPT2, TFG, SRP54, MDH2, TMEM208, NPRL3, TSTD3P, APPBP2, CARS1, GOSR1, DBNDD2, NDFIP1, RPP38, TMCO1, RIOK1, P2RX4, DNAJB14, NCLN, SMDT1, C11orf58, SDF2, MOSPD1, UQCC1, NRBF2, ENDOG, RHEB, YIPF3, GPX4, DALRD3, TEPSIN, RAD51D, FPGT, ZC3HC1, WASHC1, MRPL58, CDC5L, SMUG1, HSPA9, DCTN6, ACOT8, CISD2, ARFGAP2, TMEM203, TLE5, CAPZA2, ORMDL2, LYPLA2, TMEM98, PLPP6, MIEN1, PEF1, EXOSC5, RMDN1, C5orf15, DOLPP1, MVB12A, NR1H4, ZNF276, PSMB3, PRR15L, CHCHD10, GFUS, LETM2, DRG2, MFAP1, BCAP29, ACP1, UBFD1, MVD, PCSK7, GCC1, STAMBP, MYL6, ATP6V1H, GABARAPL2, NUBP2, MRPL14, LRRC31, MAPRE3, PSMD4, KRTCAP2, YWHAB, SMG5, SRA1, VAMP3, INTS15, SNF8, C12orf57, FKBP1A, CFAP20, SNX12, ABHD17C, PSME3, YWHAZ, VMA12, CDK2AP2, MTO1, BORCS6, CYSTM1, KCTD14, NPEPPS, MRPL28, ELP3, SLCO4A1, CDC42, CS, RDH14, USE1, DDX59, FAM3C, SAYSD1, SNX27, CAV2, CMC4, BUD31, COPS7A, RBM18, LYSMD2, THOC7, GOT1, DDX51, EMC6, SMIM12, UBE2F, LAMTOR3, AP1S1, UBE2I, PGRMC1, CPOX, SERP1, NDUFS6, CANT1, RWDD2B, TRIM62, MAP2K4, GABARAP, PIP4K2C, SELENOS, RANGAP1, ATP6V0D1, VTI1A, ARPC1A, SUCLA2, ATP6V0B, MREG, COPB1, VPS50, OPA3, MRPS18A
